Paper: PMC13600914
Gene lists read by software from the paper's tables and supplementary files (Rummagene). Names were converted to human gene symbols, whatever the organism studied; row order is not kept.

Column: v1.xml-Table_4-Protein
Genes (6): PIK3C3 RAB8B SH3BP4 TBC1D17 VAMP7 VPS18
